Paper: PMC7116321 (part 3 of 3)
Gene lists read by software from the paper's tables and supplementary files (Rummagene). Names were converted to human gene symbols, whatever the organism studied; row order is not kept.

Column: EMS85984-supplement-Supplementary_Table_5.xlsx-Annotated_diff_Ca_Ser2_36h_vs_s-Unnamed_9
Caption: collapse of the P-Ser2 signal on RDH genes (Fig. 5c-e, Extended Data Fig. 7b, **Supplementary Table 5**)
Genes (2038): KAT2B, PITPNM2, EFEMP2, PHF23, NUP58, ZC3H18, RPS24, MUL1, RPL36A-HNRNPH2, PYGM, SLC25A1, BBS4, PTPRE, SPTAN1, ITPRID2, CAMK2N1, PALLD, EVA1B, BUB3, SPATA33, PARP16, LMO4, PIH1D1, TBC1D24, HRH3, H2AX, FAM111A, SCG5, RAD51D, GGA3, LAMP1, GTPBP1, TSPAN4, INAFM1, BFAR, SLC4A5, CPOX, TMEM238, GLRX5, CHSY1, CDC7, UQCRH, GNG13, XRCC3, ATP5F1A, KCNQ2, TRIM52, CDK5RAP2, SAMD11, ATP6V0B, CTRL, FBXL18, CRLS1, PRKAB1, SLC35B2, PDIA4, IQCB1, STPG4, SETD1B, CDKN3, ID3, SGPL1, PGP, DHX16, POLE, FAM156A, ZNF324B, ASB6, BAZ1B, POLR2D, PHC2, NPC2, TNS4, FBXO17, CNDP2, DFFA, CIMAP2, FGFR4, NFKBID, FOXR1, EVPL, TRIM35, YPEL4, SERBP1, SMAD7, PDE4A, PPP6R2, CDC42EP1, RUFY1, MBOAT7, APTX, HROB, GSTP1, DNASE1L2, C2CD2L, BCKDK, INF2, SLC16A4, PKP3, H2AC13, IFNAR2, PGAM5, CPSF6, DBN1, DTL, DNAJA3, SIN3A, RPS26, JAG2, MTA2, ZNF695, TP53BP1, ZWINT, CFAP92, PFKFB3, GCH1, CIP2A, TUBA3E, RNF216, UBXN6, CYBA, RHPN1, DHCR7, AEBP1, CFAP276, SSTR5, GAS6, MED8, SCARB1, ADGRA2, HPDL, TESK2, NEK10, MYL6, ASIC4, IPO9, TUBGCP5, RPS21, RASD1, LMNB2, MLLT6, ESPL1, MASTL, LARP1, GMPPB, MCM6, LAD1, RPL29, CUL1, PNKP, TGIF1, SYNGR2, SCLY, MAP1S, DPH7, WDR33, TSPAN14, ZMIZ2, CDCA2, SF3A3, TRMT2A, DNAH14, ASB8, IDH3B, YBX1, GINS1, TROAP, UBLCP1, PLCH2, LFNG, CDKN2D, ZNF251, CORO1A, CACNB1, GTPBP3, RIC8B, MYBL1, PTP4A3, RPL17-C18orf32, GEN1, REX1BD, RACGAP1, CLDN19, TRMT6, CTBP1, CMC2, SRRM3, CNOT1, H2BC21, ADAMTS14, KDF1, MYO1E, SLC29A1, PRICKLE3, PLK4, CACFD1, DNMT3B, TXN2, PCYT2, KLHL23, CMTM4, TPT1, SLC35H1, C1QL3, ITGB4, C19orf25, ADSS1, DOCK7, PRMT6, TFDP1, SBNO2, MAD2L1, SPATA20, PTMA, CAPS, GCN1, KLF10, TYMP, TEFM, IRF5, SPHK2, ALG6, RPL37, ASPNAT, SLC25A12, MEPCE, RBM4, LRP8, NDUFS5, FAM89B, EWSR1, HRC, MMP14, H2AC7, ARVCF, ZNHIT3, CENPI, NOC4L, AKT2, TMEM101, POC1A, GAREM1, RAB6B, ELMO3, PDZK1, HSBP1L1, PDXDC1, DDI2, POMT1, PHF5A, HMGA2, TUBA1C, SRSF10, NR2F6, UBE2T, SFXN4, LRRC26, GPAA1, VGF, CHST15, TBL2, CHAF1B, NDC80, FRMD5, FANCI, CDK1, UQCC6, JDP2, THEMIS2, TK1, H4C4, H3C12, NUDT1, ERFE, BRICD5, MAPK8IP3, NPIPA1, SDC1, DNAJB14, MRPL51, RRP1B, RRP9, AMD1, NECAB3, HNRNPDL, LSM2, WDR90, PSMC3IP, SUGP2, MPP1, KIF18B, CCDC106, LMF2, POLE3, ATP4A, EPS8L1, CIC, DAPK3, C9orf50, PAK6, RAC3, GSDME, MSI1, SSU72, SPIRE2, AGO2, TSSC4, USB1, NRBP2, RPL19, ATAD3A, ZGRF1, MAST1, SRM, FAM219B, COMMD5, NACA, PKMYT1, DDX42, DIDO1, ANKLE1, AHNAK, IGFBP2, BCAR1, CUEDC2, SCMH1, KMT5A, KLC1, SGPP2, KAT6B, CADM4, MTR, PLXNB2, DCLRE1A, MST1, BEST4, PIDD1, CRACR2B, RPL27A, LRRC23, SORBS3, EPB41L4A, EEF1A2, NTMT1, RNASEH2A, PRMT3, MRTO4, PTGES3, MTNR1A, SLC35D2, LPCAT1, SNRPA, GOLGA1, EIF3G, SRSF6, TAF2, NACC1, PEX10, ATF4, CBY3, YWHAZ, KLHL42, ASF1B, TMEM201, ZDHHC6, HAUS1, CUEDC1, USP5, JAK3, CEACAM19, PSAT1, RAD23A, TRAF7, PABPC1, STK11, CDK10, ZC2HC1B, MUC22, TMEM190, PSPC1, NDOR1, DCST2, EMSY, KCNB1, RTL10, LARP4, PISD, SH3GLB2, PDCD6, NDRG4, MZF1, FN3K, SUPT4H1, LGALS2, ESRRA, STIM2, H4C8, GALM, H4C15, B4GALT7, DNAJC21, MKX, ISYNA1, TECPR1, CHAC1, FSCN2, TYRO3, SLC25A10, TOMM34, RPL3, CDC6, SLC52A2, TRPM2, DUS2, ASB18, SECISBP2, TRA2B, TBCCD1, TCAF1, SLC7A5, FADS1, ADGRL1, DHX8, YRDC, SUPT16H, PRPF31, TTK, GTF2IRD1, CYBC1, EVA1C, CPNE7, SLC39A4, CSNK1D, GAPDH, SYNCRIP, FOXH1, VRK1, KCNJ14, ERF, RNF24, H2BC18, CEP72, SNAPIN, SH3BGRL3, ERLIN1, TFAP4, TRIB3, NIPBL, FBXO5, HNRNPC, ANKRD1, FAM131A, SLC19A1, ORC1, AP5Z1, TCP1, THBS3, CENPH, TLCD3A, WBP1L, MTFR1L, PLCD4, NIPSNAP1, OSBPL10, POU2F2, RDH13, PIM3, FBXO32, PHKG2, RPL10A, NTSR1, TRIM41, H2BC5, HNRNPD, SFXN2, SLC6A9, TPX2, ARHGAP4, SNX8, MRPS26, EXOSC6, MLX, SLC38A10, PTTG1, ZNF324, AP1M2, LARGE2, CHMP2A, TRAF2, RAB5B, MUTYH, HSPA12B, ZNF778, ZNF469, DYNLL2, PRKRIP1, GPATCH4, CDC45, MTRFR, NBL1, HNRNPL, FGFR3, PLAT, PIGW, INPPL1, TUBB, PTMS, FOXP4, SMG9, MCMBP, DEGS1, HDAC1, BCL7C, SHMT1, SH3D19, ZBTB25, ASPH, GBA1, GNAS, FANCM, EEF2, LRP5, PCBP2, SF1, AVPR2, SAPCD2, H2BC17, PIK3C2A, TOMM40, DARS2, PMS1, CTSB, TRIM11, ELFN2, CASP2, RNF44, TBC1D2B, DNAJB13, LIPE, TMEM106C, SPC24, CISD3, H2AC4, BCOR, TNK2, LTBP4, ZNF646, G6PD, ASPSCR1, SKA3, CARD8, QRICH2, CCDC137, PYROXD2, SUPT20H, STAB1, THAP7, TMPRSS9, MTBP, INTS1, NOP58, CEND1, GSTO2, SARNP, STK40, FZD9, SECTM1, PTK6, KIF1C, CHAF1A, ZNF696, EXOSC1, DMTF1, C5orf15, FADS2, CALML6, SMC1A, FHIP2B, XPA, ZNF92, PSME1, BRI3BP, HOXA9, DUSP2, CAD, NQO2, ZNF165, SMARCA4, ZFTRAF1, EPHB4, ABCF2, NAXE, KIF23, H2BC11, TMEM198, SURF4, MUS81, TRIM65, PCYOX1L, NUP210L, WDR53, MTCL2, PCDH7, N4BP3, FLOT2, GCAT, C6orf120, GRK2, CLIP3, NAP1L4, E2F1, LSMEM2, KIFC1, ASIC1, MTA1, PPIB, ANKS6, IGF2BP3, TOPBP1, GAMT, RPS9, YWHAH, PUS3, JAM3, EHF, CNPY2, SPCS2, LPCAT3, ZP1, BLM, TRIR, VPS4A, NOLC1, NOXO1, PIAS4, ARPC1B, MRPL49, STAT6, CXADR, TULP3, RPL21, BOLA1, SLF2, TTF2, VWA5B2, BDH1, FKRP, TSEN15, POLR3H, ADAT1, GSTO1, PLEKHN1, DNA2, DGKH, ANKLE2, MED16, GNB1, PEX12, DIP2A, SLFNL1, HSPA5, KCNG1, RBM14-RBM4, SLC25A35, VPS33B, PRELID3A, RFC5, RFC4, SLC35B4, ZNF132, SLC38A5, SLC25A19, ELP5, SPINK8, TRAPPC12, HSPD1, SLC26A6, ATP1B3, DVL1, MAD1L1, UTP23, COXFA4L2, ANP32A, ATP5MG, TYW5, TREX2, CIBAR1, AXIN2, FGF8, YWHAG, MYL6B, EMID1, NAE1, FASTKD4, MIDN, CSE1L, VWA7, SEPHS1, RAD18, ARHGEF10, IMPDH2, OR52D1, STMN1, H3C4, SERP1, BTC, SFR1, ASB13, NOP56, ARHGEF39, ALG1, VPS35L, MRPS34, LRFN1, RNF4, RMDN3, CLEC11A, PALD1, RPL7, HNF1A, SPAG4, TMC2, GGCT, CLBA1, ACAP3, EGR1, C6orf136, RNPEPL1, ELOVL1, CRYBA1, PPFIA3, EXO1, TBC1D31, GRIN2D, RPS4X, CCDC57, PRDM10, DNASE1L1, MCM3, EMD, SPDL1, LHX4, PAK2, PCNT, SNRPB, RPL18A, OPN1SW, SLC30A3, AOC2, CDC42EP4, NDC1, GMPS, H2BC14, HES1, EIF4A2, TRNAU1AP, STAR, COX6B1, MYLK3, NUP155, CBX3, FANCC, SDC3, NDUFAF4, RNF10, RPS10-NUDT3, MAP2K2, LRRC45, LONP1, AZIN1, MTRF1L, PYCR3, LRRC59, CNBP, JPT1, GRK6, CDR2L, DIS3L2, CSKMT, TNFRSF13C, DEPDC1, GLE1, KPNB1, KNL1, CD4, LBHD1, CKAP2L, GBX2, C1orf159, KGD4, CTU1, PRSS12, TMEM126A, ING5, AOX1, CASKIN1, EMILIN1, PPP2CA, SLC22A23, TRIM17, SRSF7, ANKRD36, E2F7, BMP6, GPR137, TCF25, NRTN, PLP2, RNF151, CNN2, MYO19, VSIG2, RANGAP1, CRAT, RNF167, COLGALT1, RPL14, PTPN6, CHCHD4, SMIM13, FBXO10, RAVER1, GRAMD1A, H4C5, KPNA2, KREMEN2, SH3GL1, ZFPM1, USP1, POP7, POLR2L, CENPV, DDX25, SPATA32, ZNF771, SLC7A10, CNNM1, AKAP19, RPS6KA4, CYB5B, MICAL1, BIRC5, ILK, E4F1, SUMO3, KAZALD1, PLEKHG2, SPTSSA, C1orf216, NAP1L1, TCF20, IQGAP3, UHRF1, CHADL, NUP50, MIX23, UBA2, CCDC102A, NPAS1, DNAAF2, ESCO2, PVALEF, GATC, C22orf15, TAF10, GADD45B, DCBLD2, PUS1, MCMDC2, INCENP, ATP5MC3, MICB, PHLDA1, COX7C, GON4L, MAP4, PRELID1, BACE1, NCAPH, DDT, CHID1, CSDC2, PFN1, HABP4, MYBL2, RBM12B, OR51Q1, NQO1, PRKDC, NR1D1, HDAC4, ZBTB7A, ETV4, NUDT19, AMH, OTX1, RHOF, EME2, ECHDC3, TERT, H3C10, WWC3, RNF225, TUBB3, CPSF1, FAAP100, ZNF512B, MVP, BRWD3, ZIC5, RBP1, POLR2H, RAN, ZDHHC8, HMGN2, KCNK7, CEP192, CDCA3, TRABD, EMC8, KIFC2, SIPA1, RCC2, TMEM138, TKT, TAOK2, AKAP5, ARL6IP4, MPHOSPH8, SSH3, RPS16, PITPNM1, GMNN, LTBP2, CMTM1, CHDH, AK2, APEH, MLPH, TMED5, NHERF1, LONRF1, DTYMK, BCL2L12, GTF2IRD2, SYNGR4, WHR1, ARHGDIA, CYTH4, FBXW5, EXOSC2, RPS7, GLIS2, NRF1, LDHB, PHLPP2, PKD1, COG8, MESP1, ATAD2, SLC25A33, CCNB1, ORC6, IPO7, PRR14L, RMI1, HTRA2, SEMA6B, LHFPL5, XPO6, FASN, RUNDC3A, DYRK4, ST3GAL2, PCLAF, SMPD3, FLOT1, NANS, SHISA8, C20orf144, ACRV1, ARHGEF16, RWDD2B, BOP1, TRAPPC4, UCP2, TEX30, MFSD12, CHTF18, ATP5F1D, LIAS, CHPF, IMPA2, SIDT2, TRAIP, MCRIP2, ALDOA, CABLES2, HR, ECI1, SPACA6, KITLG, LETM1, LAG3, B4GALT6, GP1BA, CDK3, RTKN, TMEM129, DDIAS, P4HB, SMC2, COMMD4, ATP5F1E, COL7A1, TIMM8A, KLHL17, KLHL11, CHRNA3, H3C14, GIT1, RPA2, SPNS2, EIF4EBP2, PILRA, NDUFB10, H2BC26, SLC46A1, GAPDHS, MYLK2, MTCL1, PPIF, DDX46, NACAD, ERN2, CENPE, JOSD1, ESD, HYOU1, DHCR24, EEF1AKMT2, RPL37A, GCLC, KCNAB1, ZNF589, OVOL2, RNF34, TMEM70, ZNF503, CD2BP2, HSPE1-MOB4, CEP290, IZUMO1, ARHGAP42, ZMPSTE24, POLG, MND1, ACP5, DVL3, CDT1, POLR1C, MARCKSL1, H4C14, NPM1, AIRIM, PTGES2, H1-4, MAPK9, TNPO2, DHX9, ZFP36L1, EXOSC9, NSMF, TFRC, MCM10, P4HA1, MSMO1, MRPL43, MELK, ARL16, MIB2, ZNF721, MANF, PTGDR2, DHPS, HNRNPA1, PKM, TPRA1, TRMU, AHCTF1, PANO1, INTS11, FGF18, EPS8L2, NR1D2, CDK18, CDC25C, SELENOW, AGAP3, NAXD, NANOS1, SPRY4, CCDC14, SNAPC4, RUNX3, CNOT10, ACAT2, TRPV1, PLA2G4C, QTGAL, CBARP, TIMM44, GDI2, TTLL12, F2, CBX4, ANLN, MPL, SH2B1, HADH, PHF1, CCN6, CFAP119, SCD, UCMA, PCK2, CDH15, LDHA, SLC6A8, PPP4C, UBE2G2, RAB23, DYNLT1, LRRC41, CELSR2, GRIN1, SPRYD7, XPOT, ATN1, LRRN4CL, LMNB1, RPS20, PIF1, BANP, SLC12A9, CYP27B1, CSNK1G2, SDHAF3, POLR1B, RPS3, TSC2, METTL23, HDGF, EPHA10, CCND1, FNDC8, IMPDH1, CCDC92B, ARID3B, RBL1, RPL23A, THUMPD3, UBTF, SURF6, KIF7, PFKP, RPA3, LRPPRC, KIF14, C1QTNF8, KDM1B, TPM2, CERK, OSBPL5, CEP152, LGALS1, LLGL2, SUMO2, HSP90B1, RUSC1, LAMTOR5, MRPL14, RPL39, CENPX, DYRK1B, UBXN1, DLGAP1, DDX21, FBH1, CIAO3, LAT2, FH, GRTP1, TALDO1, DUS1L, BRCA1, DDX11, ST3GAL6, SNRNP40, USP24, DBF4B, CEP131, APC2, RPN1, TNS2, AP2S1, LENG8, UNG, ENOPH1, VKORC1L1, NCAPH2, AJM1, MDH2, GABARAPL2, TMEM115, LEMD3, PIP4K2B, CNIH1, JUNB, ESYT3, PYURF, CABIN1, FKBP2, ZNF609, B4GALT2, KCNC3, RPL8, N4BP2L2, MCM8, SLC29A2, FKBP9, CNPY4, SRSF2, IRF9, CRLF3, SPEF1, RETREG3, STIL, ARF3, DENND1A, PLXND1, XRCC2, FAM89A, CYCS, CCNE1, PAQR4, ZNF496, F3, MSH2, WSB2, TMEM18, PDXK, ATP5MF, TMEM200B, BUB1B-PAK6, DEPDC5, DNMT1, NOL12, OR51I1, LCT, SH3BP4, FBRSL1, ANKRD9, COX17, SNX22, SRXN1, NCBP3, MPV17L2, DDIT4, HSPA9, MKI67, CGGBP1, SURF1, H2AC25, HOXC9, ALDOC, IRF3, CCNA2, SHARPIN, ACAP1, TMEM80, PACS2, SLC22A31, C18orf54, E2F2, DDX51, RNF25, PHF19, EGFL7, CDC23, DHFR, SBSN, PLAC1, ZDHHC11, KNSTRN, MRAP, CEBPG, TLCD1, RPL36, MRPL57, POLE2, CFAP43, RPL36AL, KCNH3, TSPAN31, NAALADL1, NME6, COQ10A, PCSK6, MCM5, TMEM116, ATXN2L, PA2G4, KIF22, ITFG2, THADA, ANTKMT, SS18L2, ZMYND19, CAMK1, C5orf24, NUP214, SAE1, TBC1D10C, IL17RB, ZBED11, ACTB, NEMP1, NEK2, DNAJB12, LRR1, CHST12, TNFRSF25, RFC3, ERVMER34-1, NRARP, DCLRE1C, TRAP1, ZDHHC12, CDCA5, CD74, SEC61A2, EHBP1L1, GNB3, NIN, LRRC75A, HNRNPA0, ADAMTS6, SCARA3, JPH3, MDK, E2F3, PRKAG1, PHYKPL, SLC4A3, THOP1, VASH1, PDLIM7, H3C13, CBX6, WEE1, ADHFE1, SLC25A22, STXBP5L, MZT2A, SPATA2L, FBXO11, GPR153, PHGDH, H3-3A, SCLT1, RBM17, STX1A, FSCN1, IL4I1, H3C1, DENND4B, PUS7, MGAT4B, GOLGA2, RUFY2, FANCA, RARA, CBX2, FAM53A, SLC25A6, PTOV1, C4orf46, CAND2, DDX20, RASSF1, TCF7, SPOUT1, FARP2, KAT14, H2AC11, RRP7A, DNAJC3, FABP5, GINS3, CCT2, TMEM240, RAB12, GPR151, BCL2L1, RNF222, BLOC1S4, CD46, RPL28, PRKCSH, ZNF276, SSR3, ADAM15, RABL6, H3C2, ACSBG2, STC2, MACROD1, FAM168A, EEF1E1, FERMT3, GDF11, LIG1, HERC2, STAU1, RPS23, GEMIN4, TIGD5, CEP55, SLC25A5, MOCOS, NUCLEOLIN, ARRDC1, TRNP1, UQCRFS1, ARHGEF19, TOP2A, VHLL, MC1R, IFI30, JPH1, SLC16A3, IPO5, PPP1R12C, SMIM45, MPG, GANAB, CPT1C, TMEM208, TLNRD1, MFRP, CLIC3, AGA, NEIL3, XBP1, BTBD2, TRIOBP, CYC1, NUDC, RNASEH2B, PIEZO1, BCAN, PPP1R18, ATAD3B, USO1, CA9, WDR38, COMTD1, TONSL, FLNA, IARS1, ZNF691, ST8SIA6, E2F8, ABCA2, ARL6IP6, MYO1C, CEP78, ZBED8, ETS2, MCM2, RRP36, IRAK1, PBK, STT3B, CDCA8, GPX8, HELLS, MIS12, RRM2, C2CD4C, ONECUT3, RAB26, FGF19, TRMT10C, RBM42, PLIN4, CD68, ABT1, ODC1, TACC3, GPR162, DNAJC10, MCCD1, GRAMD2A, NTN3, APRT, RPL11, USP36, ACACA, VSNL1, RECQL4, ZNF79, ADORA2A, GPD1, ARTN, SLC17A9, RAD51C, ABHD10, ANKRD39, SLC35E3, CHAMP1, AP2B1, FAAP20, ITPR3, HMGB3, RNF19B, H2AC6, PTPN18, NFIC, ZNF367, EBP, BAZ2A, MRM2, PPP5C, ZNF519, RIBC2, NCLN, ATL2, SRCIN1, RFWD3, TERF2, NR2C2, SLC7A1, FUS, ADAM11, SOCS5, ZNF446, C1QL4, LPAR3, ECT2, SCN1B, HSF1, TXNL4A, ZNF81, GOT1, MZT2B, VTI1A, ARPC5L, GALNT7, GGA2, MRPL36, ZNF184, FAM8A1, PDE5A, SLC20A1, TMEM258, PRAP1, PPP1CA, AURKB, TRIM45, FAHD2A, PCNA, RCCD1, POLD1, DOC2A, ACTG1, P3H4, GPI, ETV5, NEIL2, PRPS1, KIF26A, VHL, H4C12, SRPRA, HSP90AB1, L3MBTL1, SYNC, OGG1, SCRIB, SKA2, ACO2, CALM3, SPG11, NT5DC2, ATP6V1C2, PFKL, RPS29, TREX1, MYO1A, MLH3, DIS3, MYH15, LDB1, LY6E, DHRS2, VPREB3, ZNF598, SERPINF1, HNRNPU, IL3RA, DKK1, CAMTA1, SACK1D, ACP7, TRIM13, RNASEH2C, ANP32B, UQCC2, CRLF1, FOXM1, PGAM2, TMED6, CALM1, TSPAN3, MAPK12, B3GAT3, PHB2, TUBGCP3, ZFP36L2, ADCY3, HNRNPF, PGD, ZNF180, C21orf58, MXD3, PRR7, TMEM259, MAPKAPK5, HINT1, EEF1AKMT1, EIF2S3, ATP2B3, RGS3, OR51I2, EEF1D, NABP1, SUMF2, EIF4E, CCNF, ITPRIP, PRR3, RNF126, DUSP7, ADCY7, IRX4, ITGA3, EIF3K, H4C11, MPHOSPH9, YDJC, VILL, CLDN5, HAUS8, RBM15B, SLCO4A1, INSIG1, NUTM1, REEP4, INTS14, RPUSD1, ADCK5, BUD31, CPSF7, VWA1, ETHE1, FAT1, AIF1L, OTUD7A, INO80E, ADGRB2, H4C1, ARFGAP2, PITPNM3, TEDC1, RBCK1, ZNHIT1, SRR, TBC1D8, TRIM47, EZH2, LAMA5, VARS1, NUF2, POLA2, CERS1, ZBTB32, HPS3, TANK, VAV2, SNX32, FANCD2OS, GALNT6, ATP4B, KCTD15, CENPK, CAMK2N2, GPSM1, HGS, RARG, NHERF2, APOE, RPL34, PDE6A, PFAS, ATIC, IL10RB, RPS19BP1, CENPF, TEAD3, MRM1, UBE2S, PABIR2, SRRT, PLXNA1, CDCA7, CDC20B, TFAM, NOL6, DPP3, IFFO1, TAS2R14, SUSD5, FBXW8, CSRNP2, ITGAE, INPP5F, DGKZ, AURKA, IMMP1L, CLUH, NME2, SNAPC5, GATD1, MAGOHB, CDHR2, FBXL16, GCFC2, EGLN3, PHLDA2, DPY30, MFNG, RPL22L1, RUNX1, PRF1, SIGIRR, NAT9, DUT, TIPIN, PDF, TRIM59, H1-2, CDC42EP2, SBF1, RNF149, CENPO, DOK1, POLA1, RIPOR1, ABCA7, CRBN, SSBP4, SNAPC2, PIN4, DNAH11, UQCR11, GDPD2, CCDC17, HOXB7, SLC25A28, C8orf33, RAB11FIP5, MATR3, EIF4A3, RHOC, TMEM140, LSM4, DPF2, PTBP1, UBE2C, IQSEC1, MAML1, C9orf40, DBF4, RHOT2, TCFL5, VDAC1, PCIF1, OR51M1, MFSD2A, ZNF34, KAT5, ASPM, HAUS6, SLC66A1, H1-10, PANK2, UCK1, HSPH1, KDM4B, AKT1, PCGF2, HEATR9, WDR62, ZSWIM9, CASP8AP2, PRKACB, GPR180, RNF123, PFDN5, HMGB1, CCDC78, RPL13, FOXO6, PABPN1, CENPA, TUBG1, H2AC14, FHL3, CFAP410, SQSTM1, REC8, NUCKS1, NHP2, RPL15, JADE2, GLT8D1, HS6ST1, C12orf57, DAZAP1, DPYSL2, MIMS2, SLC3A2, ALDH18A1, TST, SPC25, KIF11, ARHGAP11B, FBXL3, IFT20, RPLP2, CARHSP1, HJURP, PRMT1, SLC2A11, LGALS3, POMGNT2, THRA, CRHR2, NFATC2IP, KCNH2, MRPS25, LMAN1, COMT, CENPM, ZNF239, KLHL32, KCNC4, TAF9B, MALSU1, BICRAL, ENO1, NOL3, ENOSF1, PAICS, CARMIL2, PITX3, THEM6, GLI4, CDC25A, CLTCL1, LIF, PKLR, NUP188, THAP3, UBE2D3, H4C2, UQCC3, RPE65, TEX2, MLXIPL, DUSP6, ZNF575, PLEC, NOP2, PPIA, BIK, SET, IL34, AHCYL1, MLST8, DNAJC9, SLBP, ID2, PLEKHJ1, IDH1, HOOK2, MROH1, SFXN1, HMG20B, CALML4, ARHGAP11A, NUP210, ANKRD13D, GAL, GSE1, SIRAL1, DCAF16, DENND4C, TBC1D20, TMPO, RNF183, CLCN2, ASB16, SLC39A14, GUSB, GNAI2, LZTR1, PPP1R27, NOP14, GPAM, FSTL3, PLAC8L1, SPIB, CIRBP, TCF3, RPSA, MRPL34, CEBPA, BCAM, TAF15, GPT2, CYP24A1, ACYP1, EIF3J, SPSB2, TPPP, TASOR, UGGT1, H2BC15, CANX, PPP1R14B, TMEM181, PELP1, GPR3, AGBL5, BET1L, CIMIP2A, AADAT, SPINDOC, NME4, HIGD1B, GPS1, VCP, CDPF1, P2RY11, SIGMAR1, SDF2L1, MOSMO, SMCR8, VEGFA, MACROH2A2, PRIMPOL, FASTK, FTSJ1, H2BC12, RGMB, HSPA8, TAF12, ITGB1BP2, CORO1B, TCOF1, FBXO41, H3-3B, SMIM3, RNF139, WDHD1, SSTR2, ESPN, MTIF2, RILPL2, PWWP2B, PTDSS1, ZNF316, UBALD2, TUG1, ACSF3, ARPP19, AIP, UBE2Z, LCORL, ADORA2B, SMTN, MMP17, CKB, SOX12, COPS6, PGAM1, AGPAT2, MMS22L, RABEPK, NR4A1, RPS6KL1, TRIP13, GOLGA8B, NELFA, TUBA3D, FKBP5, GALK1, DECR2, FBXO6, IFT140, RAE1, GNB1L, LSM8, FNBP4, RPLP1, MRPL33, SACK1E, TXNRD2, FGFRL1, H4C3, PSMG4, CTU2, FBXL15, ATG4B, HOXB9

Column: EMS85984-supplement-Supplementary_Table_4.xlsx-Supplementary_Table_4-Unnamed_4
Caption: in mRNAs, which identified 371 mRNAs with highest density (CLIP crosslink density > 0.01, **Supplementary Table 4**)
Genes (332): H4C2, NOP56, P2RY11, RPS20, BTF3, IFRD2, TYSND1, RPL30, PFN1, CENPB, RPL8, RPL39, ZIC2, TUBA1C, H2BC17, EIF1, H3C4, H1-2, IER5, PPAN, RAN, EMD, CTBP1, MT-CYB, HNRNPH1, RPL26, ZNF598, EIF4A2, CBX3, CEBPG, NDUFV1, H3C13, HES4, FKBP4, CAPN15, TRIM28, H2AC13, TRMT2A, TUBA1B, FASN, PTMS, RPS13, RPL17, MYC, NUCLEOLIN, RPL27A, PCNA, HSPA8, SRSF6, CIRBP, MRPS16, BSG, CTC1, IER2, SF1, GLUL, UBB, H2AC21, H4C8, HES1, DUS1L, OAZ1, H2AC25, MT-CO2, SF3A2, ZNF711, PPP1R14B, CREBZF, SLC25A10, RPS15, TIMP4, ZMYND19, H4C5, KCTD15, RPL10, MRPL55, HNRNPU, H2AC8, MORF4L1, SET, H4C11, RPLP1, RHOB, TOMM20, GAPDH, LENG8, EEF2, TPI1, H2AC4, APH1A, FTL, H2AC12, SRRM2, DDX17, RPS2, H3C10, H3C1, NRARP, RPL10A, H3-5, FOXC1, MAZ, RPL29, YDJC, STC2, B3GALT6, MBD3, TPT1, MAT2A, PTMA, RPL28, CDC42EP1, IRS4, MCM7, CBX6, MTA1, MIDN, CCNL2, RPS18, MANEAL, ATXN2L, NPDC1, MRPS30, CEBPB, TMEM107, RACK1, VIM, RPS6, LRRC26, H2AC15, HSP90AB1, ARF1, ATF4, H4C3, KLHL15, SFPQ, RRP1, UBE2M, RAC3, OGT, TRIM65, SERBP1, UBC, H1-4, JTB, PPAN-P2RY11, RNASE11, DAZAP1, SLC25A1, TMUB1, TUBGCP6, H2AC17, ACTG1, TMEM259, AGBL5, SLC1A5, GEMIN4, CDT1, RPL37, TSPYL2, MARVELD1, H2BC15, ZNF703, HAX1, H2AZ1, RPS5, RPLP2, ENO1, CDHR5, RPS8, JUNB, EXOSC6, RPL4, RPL35, H4C4, TUBB4B, H2BC13, RPLP0, SRSF2, NME4, RPL15, EIF4A1, RPS12, SHF, ADAMTS1, RPS21, ARHGDIA, H2AC16, NSMF, PSMG3, H2BC26, PRELID1, PPP1R35, LGALS3BP, RNPS1, SHMT2, KHSRP, UQCRFS1, MIF, RBM39, MARCKSL1, ARF6, CKS2, C1QBP, TSC22D3, STUB1, SOX12, TMEM129, AMH, CDKN1B, HMGB2, RPS14, H2AC7, H2BC12, SMCHD1, PROSER3, SOX4, TRAF4, RPL35A, H1-10, CDIPT, RPL41, EIF1B, PRPF38B, BRD2, FAU, EEF1D, ASNS, COX7C, PPDPF, PCED1A, HNRNPA1, JUND, ENTR1, REPIN1, RBM3, RPS3, PABPC4, RPS16, TSPYL1, SNRNP70, HNRNPA2B1, H4C1, PIM3, RPL13, RPL23, ATP5MC2, GATD3, HOXB9, RPL12, SAT1, RPL11, HNRNPAB, H2AC6, NR2F2, H3C2, NONO, ID4, HNRNPL, CKB, PRRC2A, RPS4X, FCGR2B, PAQR4, HNRNPA0, H2BC11, HMGN2, C21orf58, PMAIP1, CALR, IRAK1, H2BC21, H2AX, RPL36, SNRPB, RPL32, RPL19, PSMB4, RNF187, EEF1B2, RPS15A, ACTMAP, RPS23, UBA52, RPS19BP1, RPL7A, RPS24, NME3, GATD1, RPL3, INSM1, RANBP1, RPL9, APRT, FASTK, TUBB, TRMT112, ZFP36L2, HMGA1, RPL18A, RPS19, PGP, ISYNA1, RPSA, RPL27, RPS25, RPL5, SRSF1, COX8A, DDX5, BTG1, PHB2, DLX2, RPL13A, STOML2, EEF1A1, EIF4G1, H3-3B, TMEM203, JUN, RPL18, H4C16, H2AC20, IRF2BP2, DDIT4, FUS, RPL23A, MRPS24, EIF5A, CUTA, H1-3, AKT2
